Paper: PMC2881183
Gene lists read by software from the paper's tables and supplementary files (Rummagene). Names were converted to human gene symbols, whatever the organism studied; row order is not kept.

Column: v1.xml-Table_1-Member
Genes (5): CADM4, PVR, CADM2, CADM1, CADM3
